Paper: PMC9844602
Gene lists read by software from the paper's tables and supplementary files (Rummagene). Names were converted to human gene symbols, whatever the organism studied; row order is not kept.

Column: CAM4-12-862-s001.xlsx-Table_S2-Table_S2_Screening_of_differentially_expressed_metabolism-related_genes_in_TCGA
Caption: All data information was showed in Table **S1**  Table S1Table S2Table S3Table S4Table S5Table S6Table S7Table S8Table S9Table S10Table S11  Click here for additional data file
Genes (769): ADCY8, ODC1, HAGH, PLCB3, RETSAT, NMNAT1, ALDH3B2, CA9, ADH5, CERK, SGPP1, PSAT1, PIK3C2A, SAT1, PLA2G7, POLD4, ADCY1, NME7, CHIT1, ALAD, ADH7, AMPD2, PLA2G3, ASAH1, CYP2U1, SUOX, NAGK, HADHB, PIP4K2A, IPPK, ALDH1A2, PYGB, NPR2, PPAT, IDO2, SMPD2, POLE2, GUK1, ACER2, PISD, ACADL, GAL3ST1, INPP5E, ALOX15, AMY2B, PTGS1, PDE3B, TPH1, GPX2, TXNRD1, GGCT, LPGAT1, POLR3G, DCTD, UGT2B7, CRLS1, GLB1, KMO, CMPK2, PLA2G6, PDE8B, HAL, CMAS, NEU4, LYPLA2, ACSM3, NADSYN1, DGAT1, INPP5A, PDE1C, HCCS, NANP, PLCB1, CP, CA12, GLYCTK, PDE3A, NUDT2, IDO1, POLR2A, MMAB, CHDH, ITPA, LDHAL6A, AGPAT2, ACSL4, AKR1A1, RRM2, SHMT1, LPCAT4, KHK, CYP2S1, ACAT1, AKR1C1, PYGM, CDIPT, CA2, SUCLG1, PTGDS, GPX1, UROC1, TAT, OAT, SULT1A2, GNPAT, MARS2, SHMT2, ACP6, DHRS3, PAFAH1B3, POLR2H, HYI, CYP2D6, CHST12, GCK, CDS2, PLCD1, POLR3D, PNPLA3, SRR, LAP3, PSPH, HMBS, SUCLA2, AMT, CEL, UGT1A3, GPT, QPRT, GSTK1, UPRT, RDH12, PDE5A, GRHPR, CKMT1B, CMPK1, ACP2, DGKE, L2HGDH, ASS1, MAT2B, SCLY, GSTM3, ASL, CNDP1, PFKP, ADCY9, GSTO2, CYP3A4, DDO, CD38, FADS2, PHPT1, ITPKB, PGM3, GNPDA2, GMPPB, B4GALT2, PCYT1A, PDE6C, PFKL, GPD1L, HIBCH, ACADSB, RDH5, IMPDH2, HEMK1, AHCYL1, ADCY4, GLUD2, GSTM5, GCLM, PLA2G12A, AOC2, RDH10, CES2, FTCD, FMO4, ASPA, ENTPD6, MTMR2, AKR1B1, CA7, POLR2E, HDC, POLD2, POLR2B, CYP2J2, TREH, ADH6, FTH1, PDE4A, JMJD7-PLA2G4B, CHKA, CYP3A5, MTHFD1, UGDH, DEGS1, ACSS3, DGKZ, POLR2J3, ACSS1, CAT, G6PD, ENPP6, ACSM1, GSR, PGM2L1, ACSL6, PLA2G4E, MDH2, HK3, CYP26B1, HMOX2, GMDS, ALDH3B1, INMT, ALOX5, OXCT2, UCK1, GUSB, PI4KA, CPT1C, POLA2, FBP1, ECHS1, SULT2B1, ACO2, AGPAT1, CA3, GSTO1, CBR3, PAFAH1B2, NPR1, SGMS1, AFMID, LPCAT3, UCK2, PKLR, AMDHD2, UGP2, DGKI, CA14, CPT1B, PLD2, LCMT1, LPCAT1, MGAM, PCK2, COX15, FMO2, ATIC, MPI, AGMAT, HAO1, LCLAT1, UGT2B11, MTMR6, DCK, CDS1, PIK3C3, DMGDH, PDE4D, PLA2G2C, UCKL1, NADK, SMPD4, PIK3CD, NAGS, HPD, ADO, AMPD1, HGD, CYP2A6, PIK3CB, CES1, NT5C2, PCK1, POLR3C, DGKH, LIPG, ADCY3, B4GALT6, CKMT2, AANAT, POLR2L, ACOT12, GCDH, SPHK1, PFKFB4, PFAS, AOX1, PLCB4, HK2, MTMR1, GUCY2D, CPT1A, APRT, CDO1, PMM2, ALOX12B, UXS1, ENOPH1, ASMT, ACACB, AGK, AGXT, HK1, FAH, PLA2G2A, PLCG1, GALT, AGL, MPST, ACADVL, PDE6B, PDE4B, CA8, POLR3GL, SYNJ1, INPP5K, UGT1A6, TPH2, CANT1, SRM, GPT2, AKR1B10, LPCAT2, CA13, UMPS, ETNK2, AHCY, BLVRB, PIKFYVE, ME1, DPYS, HNMT, TPI1, PDE9A, GMPPA, TYRP1, LYPLA1, P4HA2, ALDH1A3, MCEE, NIT2, HPRT1, PNMT, CHST11, DHODH, LDHAL6B, PTGIS, GNPNAT1, RPE65, SULT1E1, GGT6, AMPD3, CHPT1, ADCY7, CS, GPI, NNMT, GFPT2, PDHB, PGD, GGT1, GGT7, ENPP2, ADSL, PHGDH, PTGES, ASNS, CPT2, ARG2, UGT2B28, NME6, G6PC1, GALK2, DGKD, PIP4K2B, CKM, MAT1A, GOT1, ALDH2, GPD1, PDE8A, ACY1, POLD3, PTGS2, AOC3, NT5C1B, GPAM, MGLL, PIP4K2C, ENTPD1, PGP, CA4, ETNK1, NNT, INPP5B, OTC, GPX3, CTH, GART, FMO5, MAOA, ALDH1B1, IDH2, GMPR2, PIP5K1C, GLDC, NEU1, LCMT2, PIK3C2B, AGPS, PRDX6, CKMT1A, PAICS, HAAO, LDHC, CYP3A43, GMPR, ADH4, CYB5R1, RDH16, SPHK2, PEMT, MTMR7, ARSA, GSTM1, ASAH2, NME4, TRMT11, POLR1A, PLA2G15, PDE11A, ALDOB, PFKM, GSS, PLCD3, GPX4, NUDT12, PDE6D, COX10, METTL2B, POLR3K, PDE1A, UROS, LTC4S, INPPL1, CYP2F1, RRM2B, ACP1, HMGCS1, UROD, PTEN, PLA2G4B, MTAP, CHKB, ITPK1, NME3, CHST13, NT5C1A, PHOSPHO1, PYGL, DGUOK, GSTA3, ISYNA1, PDE1B, ACO1, GSTP1, NUDT5, POLR1C, POLR1D, PLA2G1B, ENTPD2, DNMT1, SGPL1, MTR, ME2, PIP5K1B, NME5, HEXA, CYP2E1, UGT1A1, ITPKA, NT5M, DGKG, PRPS2, PCYT1B, ALDH9A1, PLA2G4A, ACER1, AADAT, DNMT3A, DAO, IL4I1, DEGS2, POLR2J, AHCYL2, IMPDH1, CYP2A13, GPX7, PDE7B, HEXB, EARS2, PAPSS1, LIPC, GCLC, PYCR1, PLCE1, P4HA3, NME1-NME2, CYP2A7, NAT1, MGST3, PRIM1, POLR2I, MINPP1, GAD1, CAD, CA6, HAGHL, PLA2G5, PAFAH2, POLR2F, ACAA2, SMPD3, PDE7A, PNPLA4, POLD1, SDS, IMPA1, SEPHS1, TK1, SMPD1, INPP1, ACYP1, IMPA2, POLA1, LCAT, POLR2K, GCAT, GYS1, NT5C, ALDH18A1, ACSL3, COMT, AK3, POLR2G, POLR3A, PLCG2, ADH1B, ADCY10, PFKFB2, NME1, PRPS1, ADCY6, UGT8, CSAD, TPO, ACER3, GAMT, EPHX2, MGST2, LCT, LDHB, SPTLC2, PIPOX, PPOX, PDE4C, HADH, PFKFB1, MTHFD2L, MGST1, PMM1, BPNT1, NUDT9, MIF, CTPS2, RENBP, GSTA1, CYP4F2, SYNJ2, PAPSS2, DNMT3B, CYP4F3, CYP3A7, NT5E, SGPP2, TXNRD2, BDH1, GAA, ACSM5, UGT2B4, POLR1B, SULT1A3, DLAT, TPMT, LTA4H, AK1, DUT, BHMT, B4GALT1, ACACA, ACSS2, NME2, ALLC, POLE3, PGM1, CPOX, NANS, SORD, ARG1, NOS3, GUCY1A2, ENTPD8, BAAT, ALDOA, GMPS, MDH1, POLR3B, ACSM4, MTHFD1L, MAOB, FHIT, FMO3, NMNAT3, ADCY5, GSTZ1, PLCZ1, GSTT2, PGS1, TXNDC12, TYMP, PDE2A, PIK3C2G, BST1, AK5, GBA3, EPHX1, ALOX12, GSTM2, MTHFD2, DGKA, ADA, ADH1C, NAT2, DDC, ACOX3, ADI1, PTDSS2, AK2, RFK, DHRS9, LRAT, DTYMK, HADHA, GLS, DCT, ACAT2, PAFAH1B1, GPD2, CBS, CYB5R3, ENTPD4, ACYP2, PCYT2, GATM, XDH, GLUD1, ACSL1, SPTLC1, PLD1, TRDMT1, AK7, DLD, OCRL, GUCY2C, ADCY2, DPYD, GYS2, GLUL, IDH1, ACAA1, WARS2, P4HA1, ALDH3A2, MLYCD, HMOX1, PTGES2, MBOAT1, ENTPD3, UAP1, PIP5K1A, PLCD4, NEU3, GALE, GSTA2, POLE4, PLA2G2D, MIOX, GGT5, FECH, PDE6G, GLS2, CBR1, CA5A, PCCB, GBE1, OPLAH, SAT2, ALDH4A1, FLAD1, ABAT, SMS, AACS, FMO1, ACADM, POLR2D, PNLIP, AGPAT4, GFPT1, MBOAT2, LDHA, OGDH, GSTM4, TK2, ALDOC, GANC, PRODH, GOT2, ACADS, KDSR, CYP26C1, DGKQ, AKR1C2, CDA, PYCR2, AGPAT3, PRIM2, SEPHS2, POLR2C, GNPDA1, PDE6A, CKB, GNE, ALAS2, PIK3CA, BDH2, POLR1E, NOS1, MAT2A, ENTPD5, ACMSD, NPL, GLO1, PCCA, ALDH6A1, ME3, DGAT2, CA5B, POLR3H, ALDH1A1, PNPT1, ALDH3A1, PFKFB3, PIK3CG, POLE

Column: CAM4-12-862-s001.xlsx-Table_S3-Table_S3_Screening_of_differentially_expressed_metabolism-related_genes_in_MSKCC
Caption: All data information was showed in Table **S1**  Table S1Table S2Table S3Table S4Table S5Table S6Table S7Table S8Table S9Table S10Table S11  Click here for additional data file
Genes (844): PMM1, PLA2G15, ADH7, ASL, GBA1, PIK3C2G, NOS3, LYPLA1, GPX5, PCK1, GCLC, FMO5, PCCB, MLYCD, GGT6, ACP1, SDS, GCAT, LDHC, ECHS1, GPX6, HMOX1, POLR2K, CHKA, SULT1E1, ADH1C, UGT2B7, ACOX3, ANPEP, HMGCS1, AKR1A1, SHMT2, SRR, LDHD, GSS, PLA2G1B, ALDH3B2, ASMT, NMNAT2, PDHA2, TDO2, GNPDA1, GLUL, TPMT, PIK3C2B, DEGS2, GALC, RRM1, SMPD4, MIOX, ACACB, WARS2, NPR2, AOX1, CHIA, NT5C1A, POLR3G, AMPD3, IMPDH2, IDO1, TPO, PLA2G5, OGDH, GMPR, OAT, CA2, GSTP1, ODC1, SPHK2, PIP4K2A, CYP3A43, PI4KB, AKR1B10, CA7, GUCY2C, CHST13, HK3, GPT, LPCAT2, CPT1B, POLR1A, MDH1, FAH, GFPT2, ALAS1, ALDH4A1, HAGHL, UROD, INMT, SPHK1, GGT7, GNPAT, HEMK1, LRAT, ADA, CDIPT, ETNK2, ACSM2A, INPP1, GYS1, POLR3C, CYP1A1, PRIM2, P4HA3, CAD, CDS1, PLA2G12B, CKMT1B, XDH, ACER1, HAO2, PLCB1, GSR, EHHADH, NME4, POLR1D, PTGDS, GK2, TPH1, DNMT3L, ACADSB, PRPS2, PLCB3, ENTPD4, ACO2, POLE, AANAT, INPP5A, PDE4C, POLR1C, CYP2D6, DHRS9, POLR3GL, KHK, PYGB, CA5B, MTHFD1, PDE6B, P4HA1, ENOPH1, GOT2, BHMT, APRT, GPD1L, PIPOX, GGT1, NUDT5, NEU4, CYP2C9, DAO, SGPP1, AMPD2, GSTM3, UPP1, CMPK1, ACO1, INPP4A, MGAM, CYP2J2, DNMT1, DPYS, DBH, LALBA, CHST11, ALDOA, OXCT2, MPI, SEPHS2, GPD2, POLR2H, PCYT1B, PI4KA, LCLAT1, LDHB, PLD2, ADCY5, CBS, PDE4D, DPYD, MARS2, GLUD1, AMY2B, AGPAT4, PLCG1, AGPS, HPD, ADH1B, PYGM, PLA2G4B, POLR2J2, FMO1, HEXA, FTH1, GCK, PSPH, AMY1B, RENBP, SEPHS1, GLDC, PRPS1, GSTK1, NME2, HMGCS2, SAT2, PLA2G3, POLR2A, PIK3CD, GSTM4, GMPS, PLA2G4E, NUDT9, RRM2, NAT2, ALDOC, GDA, OCRL, GBE1, CYP4F2, PIK3CG, DHDH, DHRS4, CYP2S1, ACER3, POLD3, GCDH, PCYT2, ACSM3, NEU2, PYGL, GSTM1, ADCY3, AKR1C1, CYP2A6, ADI1, PDE6G, UAP1, TRDMT1, HAAO, RDH5, DGKH, POLD2, ALOX5, RDH16, MPST, KDSR, GAL3ST1, ALDH3B1, ACSL1, GFPT1, PNPT1, CPT2, UGT8, INPP5K, UCK2, PEMT, MTMR1, SORD, CHST12, AMPD1, GPX1, CBR3, CMPK2, DEGS1, PGM2, LDHA, ALDH7A1, GSTO2, HADHB, POLR3A, CYP4A11, SUCLG1, ADCY4, PTGS1, GLA, BPNT1, PCYT1A, PKLR, CPT1C, OGDHL, ALAD, ALDH3A1, DDO, DCK, TPI1, PTEN, CDO1, ALDH1A1, ACER2, PIK3C3, OXCT1, POLE2, POLA2, GLUD2, MBOAT7, AMDHD2, COMT, ACSL3, NME1, ADCY1, AK1, TK2, ACSL6, GAD1, PIKFYVE, NUDT12, CHAT, ACY1, GALK1, EPHX1, PLA2G2A, NNMT, PRPS1L1, PDE4A, GART, DUT, ENPP6, UMPS, CA9, PHOSPHO1, ACSM4, NME5, SULT1A4, KMO, ASS1, ACOX1, GBA3, PFKFB2, GNPNAT1, HCCS, CYP3A4, AMY2A, LDHAL6A, ENTPD2, LPCAT1, GNPDA2, CHPT1, AWAT2, PCK2, PLA2G2E, ACSL5, BST1, ENTPD6, ACP6, LTA4H, POLR2F, BLVRA, PGP, ME1, DGKG, RDH8, PIP5K1A, SYNJ1, ENPP7, PNLIPRP1, PDE9A, SMPD2, CYP2A7, PDE4B, UROS, BDH2, PAFAH1B1, RPE65, PDE8B, HADH, SGMS2, CYP4A22, ENTPD3, DGAT2, AK5, GPT2, PRODH, ACACA, IL4I1, PDE3B, PLCD4, SCLY, SMPD1, NME1-NME2, POLR1B, LCMT1, ADCY9, AGPAT1, PLCD1, AADAT, GOT1, GSTA1, DTYMK, CERK, DGKE, PDE1C, PIK3CB, MTMR7, SYNJ2, UGT1A10, SULT2B1, GNMT, ALDH18A1, MBOAT2, MAT1A, AMT, GSTO1, CNDP1, NAGS, GSTA4, ACOT12, POLR3H, FLAD1, NT5C, NT5C2, ALOX12, MTAP, TXNRD1, GPX2, AHCYL1, POLR3D, POLR2C, LCMT2, NME3, ADO, FHIT, GUSB, POLE4, ADH4, GAA, FMO4, NPL, ARSA, ADCY2, KYNU, PLA2G6, NOS2, SGPP2, GLYCTK, UROC1, NEU3, FMO3, NME6, AOC2, HGD, CES2, GLS2, PAICS, RDH11, POLR1E, TH, SMS, UGT2B4, NAT1, ACADVL, METTL2B, HNMT, MAOB, CKB, PYCR1, DGKD, NOS1, CA8, CP, ACAT2, AOC3, OPLAH, BAAT, DHRS3, CKMT1A, GGCT, ACSM1, CA4, GUCY2D, UPB1, PC, ALDH6A1, BLVRB, AGPAT3, PDE5A, MAOA, TYR, METTL6, AHCYL2, GALT, ACADS, AGXT, RETSAT, GSTZ1, CYP26A1, PLA2G2C, PIP4K2B, PAPSS1, GSTA2, PFKFB4, FADS2, MTHFD1L, AK2, MTR, POLD1, NMNAT3, MGST2, PIP5K1B, POLR2G, NADSYN1, PISD, LPGAT1, PSAT1, MGST3, AMY1C, DNMT3B, TXNDC12, PLCZ1, MAT2A, G6PC2, MGLL, CDS2, CA12, GPD1, ALOX15, AKR1B1, PIP4K2C, ADH1A, MTMR2, NANP, GPX4, AKR1C3, CDA, ENPP2, FECH, PNLIP, GUCY2F, LYPLA2, PDE1A, UGT2B11, CYP2F1, NT5M, PNLIPRP2, NADK, IPPK, PPAT, CHDH, ALDH1A2, PDE6D, NME7, GLO1, HPRT1, CTH, DGKQ, PDE8A, CYP4F3, AHCY, ADCY7, HAGH, GALK2, TYMP, B4GALT6, CPOX, ENPP1, DLD, OTC, MINPP1, ACAA2, LCAT, ACADM, PDE3A, FMO2, AACS, ACSS1, FBP2, HIBCH, DMGDH, PDE2A, PAPSS2, IMPDH1, PFKM, ALDH1B1, GLB1, IMPA2, PFKFB3, GAMT, CANT1, CTPS2, DHRS4L2, ITPKB, ALLC, AK7, POLD4, CA3, HADHA, PNMT, GMPPA, RDH10, DCTD, HDC, PDE10A, NAGK, CYP1B1, SRM, GRHPR, APIP, PAFAH1B2, ASAH2, PGS1, IDO2, PAFAH2, TXNRD2, ENTPD5, CKM, UGT2B10, ARG1, GMDS, PLD1, ASPA, SAT1, SUCLG2, CYP2C19, POLR2D, SHMT1, GPX7, CYP2U1, LCT, CKMT2, ALAS2, PDE1B, ITPK1, DGAT1, NMNAT1, PLCB4, UGT2B28, PAFAH1B3, CAT, TREH, PLA2G4A, PGM1, CPT1A, HYI, RDH12, PDE7B, PAH, GNE, NPR1, HMOX2, LDHAL6B, MTHFD2L, AGXT2, NT5E, DHODH, ADH6, ACY3, LPCAT4, DGKI, POLR2E, GMPPB, INPP5B, ACMSD, CRLS1, SMPD3, GALE, GSTT2, UGCG, ISYNA1, CYP2E1, DNMT3A, G6PD, UGT1A7, TBXAS1, ALDH3A2, TAT, RFK, ATIC, HAO1, CBR1, ALDH1A3, B4GALT1, AGK, DGKA, CMAS, GANC, CHKB, DLAT, PDHB, AMY1A, CYB5R1, CHIT1, FBP1, SGMS1, ADSL, CSAD, ME3, PLA2G10, CYP1A2, BDH1, GUK1, QPRT, CA13, ACSL4, ALDH2, GATM, SPTLC1, UGDH, MMAB, TYRP1, NNT, PDE6H, AKR1C4, INPP5E, LPL, ADCY10, ENTPD8, MAT2B, HAL, AGMAT, PRIM1, CPS1, LIPC, PLA2G2D, CYP26B1, GPAM, UPRT, TK1, ITPA, PTGES, PDE7A, ME2, PDHA1, IDH1, INPP5J, ADCY6, COX10, GSTM2, SUCLA2, AMDHD1, GPX3, INPP4B, IPMK, ALOX12B, GSTA3, PGD, ACYP1, CYP2A13, GCLM, PIK3CA, ETNK1, CES1, LPCAT3, PGM2L1, PDE6C, ALOX15B, CEL, PRODH2, ENTPD1, PTGIS, SGPL1, GMPR2, MCEE, PLA2G2F, PDE11A, GUCY1A2, HK2, LIPG, ADK, MGST1, MTHFD2, CYP26C1, L2HGDH, NAMPT, CA14, PLA2G7, CA1, POLR2J3, POLR2I, NANS, MDH2, UCKL1, ACAA1, HMBS, GPI, ABAT, POLR3B, ALDOB, EARS2, CYP3A5, CYB5R3, PFKFB1, PMM2, GSTM5, PHGDH, IDH2, DCT, PGM3, PFAS, PDE6A, DGKB, SULT1A3, UXS1, JMJD7-PLA2G4B, AGL, ACSS2, IMPA1, ADCY8, NUDT2, P4HA2, GSTA5, PTGS2, LAP3, G6PC1, ADH5, FTCD, PFKL, CYP2C18, UPP2, INPPL1, PFKP, UCK1, PIP5K1C, ASNS, UGP2, PLCB2, NIT2, NEU1, PLA2G12A, CA5A, PYCR2, GAD2, AKR1C2, PTDSS1, CYP2B6, ASAH1, HMGCL, ACSM5, ACSS3, PLCE1, ARG2, PNPLA3, TPH2, SPTLC2, GGT5, SARDH, DGKZ, PTDSS2, LIPF, POLR2B, ITPKA, DGUOK, ACAT1, CYP3A7, AFMID, MIF, HK1

Column: CAM4-12-862-s001.xlsx-Table_S6-Table_S6_Prognostic_metabolism-related_genes_were_identified_by_univariate_Cox_regression_analysis_in_TCGA
Caption: All data information was showed in Table **S1**  Table S1Table S2Table S3Table S4Table S5Table S6Table S7Table S8Table S9Table S10Table S11  Click here for additional data file
Genes (49): EARS2, ADCY3, ASNS, ENPP2, SHMT1, POLR2H, AKR1C2, RPE65, CHPT1, PYGB, ISYNA1, CPT1B, GART, LPCAT1, FADS2, GNE, POLR2F, OPLAH, TXNDC12, LDHA, CTH, FTH1, TK1, CBS, MTHFD1L, PFKP, ALDOA, POLR1A, LYPLA2, CPOX, NME2, ADCY6, METTL2B, CA14, LPCAT4, AKR1C1, POLD3, PLA2G12A, ALDH2, GUCY1A2, PDE4D, RRM2, SDS, SHMT2, PFAS, GFPT1, GNPDA1, DEGS1, GNPNAT1

Column: CAM4-12-862-s001.xlsx-Table_S11-Table_S11_Metabolic_genes_related_to_the_expression_of_core_gene_POLR2F
Caption: All data information was showed in Table **S1**  Table S1Table S2Table S3Table S4Table S5Table S6Table S7Table S8Table S9Table S10Table S11  Click here for additional data file
Genes (548): CHST11, GMDS, PLA2G2E, APIP, CPT1A, ACER2, PLD1, BLVRA, GFPT2, CMAS, UPRT, SUCLG2, ACAT2, GUCY1A1, PFAS, ENTPD5, PFKFB2, ADCY4, ACYP1, IPMK, DHODH, AK1, CA12, PCYT1A, ECI1, CTH, CA14, CYP1B1, PCYT1B, ALDH2, PHOSPHO1, HMGCL, GCK, ACP6, PIKFYVE, ADK, SMPD1, RENBP, GAD1, ACOX1, QPRT, PLCB3, ASAH2, ACADVL, RFK, PFKM, POLR2H, HADH, DCTD, DGKZ, INMT, LCMT2, HDC, SCLY, POLR2G, GNE, CES1, GMPPB, GGT6, PCCA, GPX4, AMPD2, GSTM3, ASL, SUCLA2, PTGS1, ALDH6A1, AADAT, ACACA, LALBA, GUCY2C, SGPL1, MGLL, PAFAH1B2, L2HGDH, DHRS4L2, POLR3C, LPL, PDE6G, PAICS, ALDOC, PFKFB3, ACMSD, LCLAT1, AOC3, SULT1A1, ALOX12, CMPK1, GPT2, RRM2B, PPAT, POLR2I, PTGDS, ADH6, ENTPD1, AHCYL1, CYP3A5, PLCD3, ETNK1, NPL, GPT, NMNAT3, POLR3GL, ACACB, GMPS, ABAT, ASAH1, CERK, POLR2B, AKR1C2, UROD, INPP5B, POLR3B, PDE6C, NANP, GUSB, ACSL1, NADK, DLAT, OPLAH, GGT7, DGKH, CPT1C, PIK3CD, MCEE, GALC, ETNK2, ENOPH1, GOT1, UCKL1, NME2, POLE4, CHST13, PI4KA, POLR2D, POLR2A, LPCAT4, B4GALT2, PRPS1L1, DCK, SULT1A3, ACADM, PLA2G2C, ACADS, GNPAT, SULT1A2, ME2, TXNDC12, ALDH3B1, INPP4A, ALAS2, DHRS9, IMPA1, SPTLC1, AMPD3, LCAT, CTPS1, ALAD, SUCLG1, NUDT2, PLCG2, PC, AGPS, TPMT, ASMT, PNPLA3, NEU2, GBE1, AGL, GSTP1, PDHB, MGST2, UMPS, POLE2, POLA2, ISYNA1, SGPP1, DGAT2, MTMR7, GSTK1, HMGCS1, PHGDH, PLCB2, MINPP1, CYP4A22, LDHAL6A, FMO1, IDH2, FMO3, GGT5, AWAT2, AGMAT, POLR2J3, NAA80, AKR1C1, ALDOA, PRPS1, MTMR6, GSTM5, PLA2G12A, MDH1, CYP4A11, AMDHD1, CYP2A7, PKM, MTR, HYI, CPT2, PFKFB1, SEPHS2, BPNT1, ASPA, CYP2E1, PRODH, POLR1E, NT5C, CYP2A6, ALOX15B, ITPKA, GALT, ADO, PLPP3, LDHA, AOC2, DGKI, MTHFD1L, TPH2, GANC, ALDH1A3, CPT1B, MTHFD1, ARG2, GPX7, ITPK1, AKR1C3, PLA2G4E, DUT, NADSYN1, INPP1, AHCYL2, NT5E, TYMP, GALK2, EHHADH, PDE8A, AKR1C4, PLA2G5, GSR, FTH1, PDE4A, NPR1, CSAD, AMDHD2, ENTPD4, SYNJ2, UPP2, ADCY3, PGS1, AOX1, SULT1E1, IMPDH1, SPHK1, POLR2E, NPR2, PDE4D, LCMT1, ACAA2, ACSM3, DGKG, PHPT1, GPAT3, PLA2G2A, FBP1, RPE65, ALDH5A1, DMGDH, FMO5, ALDH9A1, ALOX15, UGT8, FMO2, ALDH1B1, B4GALT1, ACSL4, PYCR2, PTDSS1, SHMT1, CYP2D6, DGKE, ALDH3A1, GUK1, PLCD1, AACS, GUCY1A2, ACSS3, RDH5, OXCT2, AMT, URAD, TKFC, DNMT3B, PCCB, ADH1B, PLPP1, PPOX, GLO1, GSTM2, GGCT, HPD, PGM3, HAL, NUDT12, DEGS1, POLR2J, CDS2, HAGHL, MGST1, TYR, PGM2, SULT1A4, PDE1B, UCK1, BST1, MAOA, ACADSB, WARS2, CHKB, CDS1, CA5A, ACP1, DLD, RRM2, ALLC, ADI1, PTGIS, ENPP7, UROC1, MDH2, OXCT1, LYPLA1, GALK1, MPI, GART, HK2, AK4, OTC, GPD2, PLA2G4B, MGST3, GSTO2, CNDP1, ACSM5, PNLIPRP2, GPX3, ACO2, PDHA1, NNMT, DGUOK, NAMPT, AZIN2, SMPD2, AMD1, PDE5A, MLYCD, PNPT1, UGCG, POLR1A, OGDH, PIP5K1B, AK2, HCCS, POLR2L, PLA2G6, SPTLC2, AMY2B, RETSAT, PDE6B, DCT, ALDH7A1, GPX1, SGMS2, CDIPT, ACSL3, IDH1, PISD, LAP3, RDH10, PLA2G10, GCLM, PDE3B, MTMR2, PFKP, TH, ACOX3, P4HA1, CA1, GGT1, NME3, GFPT1, UPP1, NAT1, NANS, MIOX, DDO, RRM1, CHDH, PMM2, ALDOB, CYP3A7, PLCE1, KHK, KYNU, ADH4, PTDSS2, PNP, PIK3CB, B4GALT6, PDE2A, NT5C2, ACSM1, MARS2, GSTO1, GYS1, CYP2S1, PSAT1, HADHB, PNPLA4, ECI2, SORD, ALDH18A1, ADCY9, DGKD, NEU4, UAP1, PDE7A, GAMT, GSTA1, ENTPD6, GNPNAT1, PIK3CA, GNPDA2, NOS1, AK3, ODC1, FTCD, POLR2F, TREH, LTC4S, RDH11, SAT2, POLR3A, CHST12, NAGS, PGD, SGMS1, PAPSS2, LPCAT3, DHRS4, PDE7B, PIP4K2C, CYP2C8, PIPOX, PDE4C, CA5B, GATM, ITPA, UGT1A4, GOT2, OCRL, ENTPD2, IPPK, TAT, POLR1B, ALDH3B2, NAGK, ADCY1, PIK3C2G, ALAS1, SUOX, POLD1, PLCZ1, PTGES2, ACSS1, GLS2, UPB1, AGPAT2, NUDT9, CYP26C1, GK2, NMRK1, HAAO, HEMK1, PIP5K1C, PDE1C, BHMT, POLD3, PIK3C2A, ENPP6, CKB, EARS2, PRUNE1, ADH1A, HPGDS, BDH2, ADCY5, GSTM4, AANAT, MTHFD2, GLUD2, ACP2, PLCD4, NT5M, PYCR1, CYP2J2, PIP4K2B, ADSL, RDH12, CANT1, PAPSS1, NAT2, ALDH1A2, LDHB, AHCY, MBOAT2, CA9, AGPAT4, ENPP2, PGM1, DHRS3, UGDH, PLA2G7, CS, COX15, AGPAT3, ME3, GPAT4, INPP5E, UCK2, GAL3ST1, PAFAH2, GSTT2, FPGT, ADA, G6PC2, GLUD1, GLB1, GLUL, PLCG1

Column: CAM4-12-862-s001.xlsx-Table_S11-Unnamed_3
Caption: All data information was showed in Table **S1**  Table S1Table S2Table S3Table S4Table S5Table S6Table S7Table S8Table S9Table S10Table S11  Click here for additional data file
Genes (605): PI4KA, UCK1, ALDH6A1, GSTA4, RDH5, CPT2, CYP2A7, PDHA1, TYR, HADH, DDC, ACSL5, CHKA, TXNDC12, UAP1, OCRL, ALDOA, POLR3C, GAA, AACS, OXCT2, TK2, DEGS1, PMM1, B4GALT2, ACER1, PFKM, ARSA, ADH6, COMT, GLUL, GGT1, PLCG2, GSTK1, POLR2K, DBH, POLD2, FBP1, GPX6, SAT2, UGT2B11, PISD, MLYCD, AGPAT2, PFKP, AFMID, LIPF, ACSL1, HMGCS1, BAAT, FTH1, HDC, ALDH1B1, ACACA, ADCY10, AGMAT, POLR2J3, NAT2, GSTM3, PTGES2, PYGB, FMO3, AKR1C4, ATIC, RETSAT, HIBCH, GYS1, NT5C1A, GCDH, POLR2G, CYP2A6, AMPD2, GOT1, ACY1, MBOAT2, EPHX2, CHDH, OTC, NT5C1B, NEU4, GGCT, UPB1, CHKB, CYP4A11, GBA1, POLE, AANAT, ADA, UGT1A4, AOC2, ALDH18A1, PLCD4, RDH16, GSTZ1, SHMT2, TDO2, PDE9A, INMT, CHIT1, ACAA2, CA6, GALK2, DDO, CAD, MIOX, SYNJ2, LCLAT1, GOT2, PCK1, PIK3C3, POLR2H, DGAT1, SMPD4, CS, POLD3, PLCG1, POLR2A, AGXT2, PLCZ1, PYCR2, PDHA2, PLA2G12B, PNLIPRP2, SMPD2, ALOX12, AGPAT3, NME3, POLR3D, GPT2, PIP4K2A, SULT1A4, SPTLC2, LALBA, GNMT, ADH7, PTGIS, NME4, LPGAT1, PMM2, ENPP6, G6PC2, FHIT, ACY3, LAP3, CHAT, ALDH4A1, CPT1A, EPHX1, IMPA2, CA5A, POLR2I, HAO2, UGT2B10, PLA2G2F, EARS2, DGKD, PCYT1A, HK3, DHRS3, FADS2, HCCS, UGT1A8, MIF, CYP2C9, CYP2B6, PDE3B, HAL, GSS, AGPAT1, ACAT2, TREH, AK3, IDO2, CES2, ITPKB, SHMT1, UGT2B28, ACADVL, MTHFD1, UPP2, POLR2J, AADAT, GLS2, NADSYN1, METTL2B, ACAA1, ADCY8, CA1, PLA2G3, FBP2, PTGS2, CYB5R1, PDHB, ALOX5, CYP26C1, POLA2, GCAT, ACP6, PRODH, GLA, P4HA3, MBOAT1, APRT, GK2, GLO1, ENTPD3, RDH12, NME7, CA13, PLA2G12A, LPL, PIK3CD, POLR2L, PNLIPRP1, IMPDH2, ACP1, POLE2, GMDS, ENTPD8, CYP2F1, LDHAL6B, KDSR, CA9, TAT, KYNU, ME3, GMPS, HAO1, PHOSPHO1, PAFAH2, GALT, CYP26A1, NANP, PC, RDH8, ACHE, GPI, ACMSD, ADI1, CA2, DAO, UGT2B4, ACSM2A, PLA2G4B, DGKZ, AGK, NUDT5, UPRT, BLVRA, NME5, GGT7, GMPPA, SUOX, ITPA, GMPPB, AWAT2, GMPR2, PDE6G, UGT2A1, FLAD1, MGLL, PI4KB, PNPLA4, GUCY2C, CA7, PEMT, DGKI, HAGH, POLR2D, CA4, ALDOB, GUK1, GGT6, CYP4A22, GSTT1, PIP5K1C, MAOB, ASMT, ADCY9, GUSB, IDO1, HMOX2, UGT2B17, NMNAT2, PLD2, GLB1, MPST, PDE6C, UROS, CYP2C8, MCEE, ADCY4, PAFAH1B2, POLE4, KMO, L2HGDH, TPO, CPT1B, UPP1, CYP1A1, GUCY2F, MGST3, HK1, DUT, INPP5B, CKB, MAT1A, SPHK1, LPCAT1, CYP26B1, AHCY, FMO1, RDH10, HPD, MTMR7, PRPS1L1, DHODH, ETNK1, GAD1, FMO4, AMPD1, DCT, PRPS1, CA5B, DNMT3A, PIK3C2G, ADH4, POLR2E, IPPK, GRHPR, HMBS, LPCAT4, PYCR1, ACOX3, PIP5K1A, DGKG, AK2, CTH, ADH1B, ALAD, ADCY7, MTMR1, G6PD, POLR1C, WARS2, FECH, NEU2, CYP2A13, BLVRB, PDE6H, UCK2, GSTA5, PLA2G4E, MDH1, CYP2C18, CNDP1, MMAB, UGT2B7, UGT1A10, DHRS9, CHIA, HMOX1, GCK, ALOX12B, CA3, NAGS, PCYT1B, NANS, PIPOX, PLA2G2E, UGT2B15, PIK3CG, LRAT, ALOX15B, PDE6A, BHMT, POLR3GL, AKR1A1, KHK, CBR1, GYS2, SULT1A3, AGXT, PDE4B, GAD2, DNMT3L, PFKL, ENTPD1, POLR1D, POLR2C, ENTPD4, AGPAT4, PCK2, CHST12, ACP5, GPX1, TBXAS1, AMPD3, DGKB, AMDHD1, MPI, LDHAL6A, GUCY2D, NME2, SULT1E1, POLR3A, CYP3A43, ALDH1A3, CA14, PFAS, GCLM, ALDH9A1, HNMT, ALLC, CPS1, GAL3ST1, CPT1C, G6PC1, CYP2S1, METTL6, ACAT1, GDA, SEPHS1, POLR1E, UGT8, GBA3, PLA2G2C, HAAO, ACP2, MTMR2, PFKFB2, ACOT12, PDE2A, PFKFB1, ARG1, CANT1, NIT2, PTDSS2, PDE1B, NT5C, ASAH2, INPP5K, CDIPT, HADHA, ACSS1, ACSM5, PHPT1, CTPS2, FTCD, PTGES, PLCD3, UGT1A3, BPNT1, TRMT11, PCCB, ADH1A, CYP2C19, PIP4K2B, TPMT, AK1, ALDH3A1, UXS1, PGD, ENTPD6, DMGDH, GMPR, MBOAT7, DGUOK, MGST2, PNMT, NOS2, ENOPH1, GLYCTK, POLD1, GPX5, ISYNA1, POLR1B, TPI1, NPR1, POLR3K, OGDH, POLD4, DNMT1, PLCB2, ASNS, IDH2, MTR, CSAD, SORD, PTDSS1, GPX4, PTGDS, NUDT9, GALK1, ALAS2, UROC1, PIKFYVE, ALAS1, LDHC, CYB5R3, PCYT2, INPP5A, SULT1A1, PLA2G2D, ACSL6, PLA2G1B, LCT, POLR2F, ACSS2, PGS1, UROD, SULT1A2, SMPD1, NT5C2, HEMK1, LYPLA2, ABAT, CBS, AHCYL1, GNPAT, NAGK, QPRT, CYP4F3, PRIM1, PGM1, RDH11, PSAT1, TH, ALOX15, SPTLC1, DHRS4L2, PDE4C, TYRP1, UGT1A5, ECHS1, CDA, LIPG, GNPDA1, UCKL1, PIP4K2C, TXNRD2, NUDT2, ADCY6, ALDH5A1, PLA2G6, ACO2, PRDX6, INPP4A, NADK, FMO2, PRPS2, IL4I1, GPD1, CYP1A2, ACSM4, BST1, PLCB4, NEU3, SDS, SEPHS2, DTYMK, POLR1A, GAMT, PLCB3, CBR3, POLR3H, PNLIP, NME6, UGT1A7, ALDH2, IMPDH1, LCMT1, PHGDH, DHRS4, IDH1, NOS3, LIPC, FAH, MGAM, INPPL1, ASL, CMPK2, NPL, POLE3, UGT2A3, TPH2, NMNAT3, POLR2J2, PRODH2, UGT1A9, GPT, DLAT, MDH2, SUCLG1, HMGCL, ADSL, PKLR, PSPH, NME1, PDE6B, NOS1, NEU1, BDH1, SRM, GSR

Column: CAM4-12-862-s001.xlsx-Table_S11-Unnamed_6
Caption: All data information was showed in Table **S1**  Table S1Table S2Table S3Table S4Table S5Table S6Table S7Table S8Table S9Table S10Table S11  Click here for additional data file
Genes (129): ACACB, HNMT, MPST, ACP2, POLR2A, POLR1C, ACP1, NME3, CES2, ALOX15, POLR3D, POLR2I, SUCLG1, GRHPR, ALDH7A1, NIT2, PPOX, PTGES, LYPLA2, PLA2G15, UCK2, ACSL4, HMGCS2, PIP5K1B, LDHB, AHCY, NME1, GFPT2, NOS2, ALOX15B, FTCD, DLAT, CPS1, PGS1, ALDH1A3, ALDH2, PIK3CD, GSTO2, DTYMK, ACO1, NT5C2, APIP, GUSB, GPX2, GOT2, ACADS, MMAB, AGPAT4, POLE3, CBR1, CHDH, SUCLG2, NUDT5, HIBCH, PLCG2, GSS, POLD2, HPRT1, NME2, PAFAH1B3, BDH1, ENTPD3, GAA, G6PD, AOC3, UCKL1, PIK3CG, LTA4H, AMT, PHPT1, ADSL, DPYD, ACSS1, NME7, POLR2J, POLR2H, PIKFYVE, ACSL1, PTGDS, PMM1, PLA2G2C, CA8, MDH1, PRIM1, AFMID, SHMT1, HMBS, NANS, RDH11, ITPK1, ENOPH1, OGDHL, FMO2, NEU1, GNPDA2, SARDH, PYGB, GBA1, DCTD, PTDSS1, ODC1, GMPR, PLA2G10, HMGCL, NT5M, POLR2F, PDE6D, SGMS2, EHHADH, PIP5K1C, HMOX2, GNPAT, SEPHS1, UGT1A5, ACADVL, LYPLA1, LCMT1, INPP5A, POLR1E, GGT5, ACADL, ARSA, SYNJ1, PHGDH, POLR2J3, ENTPD5, GYS1, MBOAT7, DUT
